Paper: PMC6544520
Gene lists read by software from the paper's tables and supplementary files (Rummagene). Names were converted to human gene symbols, whatever the organism studied; row order is not kept.

Column: 41388_2019_699_MOESM5_ESM.xls-Foglio1-Unnamed_0
Caption: RH4 cells, ACTB mRNA (in proteasome inhibition experiments). Oligonucleotide sequences are provided in Table **S4**  Table S4
Genes (11): ACTB, AKT3, CDK1, CENPU, E2F1, GAPDH, HPRT1, MCM7, RB1, TCF19, ZWINT
